Paper: PMC8318948
Gene lists read by software from the paper's tables and supplementary files (Rummagene). Names were converted to human gene symbols, whatever the organism studied; row order is not kept.

Column: 239_2021_10015_MOESM6_ESM.xlsx-CNVs-and-corresponding-annotati-Unnamed_9
Caption: Supplementary file6 (XLSX 62 kb) The file contains CNVs sequence annotations
Genes (58): AKAP13, ANKRD29, ANKRD65, APOOL, ASXL1, ATP2B4, C3, CACNA1B, CACNG4, CELSR1, CNTFR, CYFIP1, DNAI2, DZANK1, EPHX2, FER, GPR157, ICAM1, JOSD2, KIF19, KRTAP3-1, LRFN5, MAPKAPK2, MB21D2, MRPL20, MRPL4, MRPS28, MYLK, OR52N4, PAPPA2, PCSK2, PDE4DIP, PGBD5, PHYH, PIGN, PNPLA7, POLB, PRKCA, PRKD1, RAB27B, RASAL2, RNF103, RPS6KA2, SLC44A5, SMOC2, TBC1D22B, TCF20, TMEM217, TRMT44, TUBGCP2, UGT8, UVRAG, VCL, WDR76, WHR1, XAB2, ZNF385D, ZNF511

Column: 239_2021_10015_MOESM7_ESM.xlsx-Protein-coding-CNV-genes-Unnamed_9
Caption: Supplementary file7 (XLSX 53 kb) CNVs associated protein-coding genes and their corresponding gene ontology analysis
Genes (103): ABCC4, ACOT13, ADGRE2, ADGRE3, AKAP13, ANKRD29, ANKRD65, ARHGAP20, ASXL1, ATP2B4, BPIFA2, C19orf12, C3, C4A, C4B, C6orf62, CA1, CACNA1B, CACNG4, CD48, CELSR1, CES1, CFHR4, CNTFR, CYFIP1, CYP21A2, CYP2B6, CYP2D6, DDX25, DNAI2, DZANK1, EPHX2, FER, GIMAP7, GNB1, GPR157, GSTM4, GUCY1B1, ICAM1, IFI27L2, IFITM3, IFNA2, IFNB1, JOSD2, KIF19, KIR2DL1, KRTAP1-1, KRTAP3-1, LRFN5, LRP11, MAN2B2, MAPKAPK2, MB21D2, MRPL20, MRPL4, MRPS28, MT-ATP6, MYLK, NBPF4, NPC1, PAPPA2, PDE4DIP, PGBD5, PHYH, PIGN, PIK3R4, PINLYP, PKP3, PNPLA7, POLB, PRDM9, PRKCA, PRKD1, RAB27B, RASAL2, RMC1, RNF103, RPS6KA2, SIGLEC5, SLC2A5, SLC44A5, SMOC2, SPATA31F1, SSU72L3, TBC1D22B, TCF20, TMEM217, TRMT44, TUBGCP2, UBD, UGT2B7, UGT8, ULBP3, UVRAG, VCL, WDR76, WHR1, XAB2, ZMYND8, ZNF345, ZNF385D, ZNF501, ZNF511

Column: 239_2021_10015_MOESM7_ESM.xlsx-Gene-ontology-terms-Unnamed_1
Caption: Supplementary file7 (XLSX 53 kb) CNVs associated protein-coding genes and their corresponding gene ontology analysis
Genes (40): AKAP13, ASXL1, ATP2B4, C3, CACNA1B, CACNG4, CELSR1, CNTFR, CYFIP1, EPHX2, FER, GPR157, ICAM1, JOSD2, KIF19, LRFN5, MAPKAPK2, MRPL20, MRPL4, MYLK, PAPPA2, PGBD5, PHYH, PIGN, PNPLA7, POLB, PRKCA, PRKD1, RAB27B, RASAL2, RNF103, RPS6KA2, SLC44A5, SMOC2, TUBGCP2, UVRAG, VCL, WDR76, WHR1, XAB2

Column: 239_2021_10015_MOESM9_ESM.docx-0-Gene_symbol
Caption: Supplementary file9 (DOCX 20 kb) CNVs found upstream and in exonic regions of protein-coding genes
Genes (22): C19orf12, CFHR4, CYP21A2, GNB1, GSTM4, GUCY1B1, ICAM1, IFITM3, IFNA2, IFNB1, KRTAP3-1, LRP11, MRPL20, PIK3R4, PINLYP, PKP3, PRKCA, TBC1D22B, UBD, XAB2, ZNF345, ZNF511

Column: 239_2021_10015_MOESM9_ESM.docx-1-Gene_symbol
Caption: Supplementary file9 (DOCX 20 kb) CNVs found upstream and in exonic regions of protein-coding genes
Genes (34): ABCC4, ACOT13, ADAM18, ADGRE2, ADGRE3, ARHGAP20, ATP2B4, BPIFA2, C3, CD48, CELSR1, CES1, CYP2B6, CYP2D6, DDX25, DZANK1, GIMAP7, GPR157, GSTM4, IFI27L2, KRTAP1-1, MAN2B2, MT-ATP6, MYADM, MYLK, PCSK2, PHYH, POLB, PRKCA, SLC2A5, SPATA31F1, ULBP3, ZMYND8, ZNF501
